Paper: PMC3614673
Source: Rummagene, which extracts columns of genes from supplementary tables. Genes are given as human symbols even where the study used another organism, and not in the table's order.

Column: IJBS-4-70.nxml--Gene_name
Caption: From thorough literature search seventeen proteins (Table **1**)  Showing the genes/proteins that have been studied in the present study, which are believed to be involved in type2 diabetics and obesityADIPOQCETPHTR2CIAPPICAM1IL6LEPRLMNAMAPK8PPARGPPARGC1ARETNSELESLC2A4SOCS3UCP2RBP4
Genes (17): ADIPOQ, CETP, HTR2C, IAPP, ICAM1, IL6, LEPR, LMNA, MAPK8, PPARG, PPARGC1A, RBP4, RETN, SELE, SLC2A4, SOCS3, UCP2

Column: IJBS-4-70.pdf-2-gene_name
Genes (15): ADIPOQ, CETP, HTR2C, IAPP, ICAM1, IL6, LEPR, LMNA, MAPK8, PPARG, PPARGC1A, RETN, SELE, SLC2A4, SOCS3
